Source: Rummagene, which extracts columns of genes from supplementary tables. Genes are given as human symbols even where the study used another organism, and not in the table's order.

Genes (6): ACKR2 CENPX DIO2 DIO3 MAB21L3 UBA7
Column: 10389_2022_Article_1744.nxml--Domains
Caption: Table 1 are considered in this study, to ensure better clarity and understanding. Table **3**  Number of occurrences of the domains within the first three town hall meetingsD1D2D3D4D5D6D7D8D9D10D11

Paper: PMC9371957
